Paper: PMC10665113
Source: Rummagene, which extracts columns of genes from supplementary tables. Genes are given as human symbols even where the study used another organism, and not in the table's order.

Column: v319.xml-Table_1-Unnamed_0
Genes (32): ABHD14A ADAMTSL2 ALB CBLN4 CLSTN3 CPLX1 CPLX2 CRLF1 DNAJB12 DNAJB9 EGFR EPHA10 F8 FAP FBLN5 FCRL4 GABARAPL1 GDF15 GHR GLUL GRID2 HSPA1B HTRA1 IGFBP2 LEFTY2 MB MMP12 MMP19 NDST1 PSIP1 SERPINA3 SMC3
